Paper: PMC12699239
Gene lists read by software from the paper's tables and supplementary files (Rummagene). Names were converted to human gene symbols, whatever the organism studied; row order is not kept.

Column: PATH-268-54-s001.xlsx-Table_S7-Unnamed_1
Genes (27): BCL2, BMPR2, BTBD3, CDX2, DPYSL2, GATA6, IL2, IL7, KRAS, LATS2, MECP2, MST1, NDRG2, NLK, NOTCH4, PRAP1, PRKCD, PTEN, RAP1B, SAV1, SGMS1, SIRT1, ST8SIA4, TGFBR1, TGFBR2, TGFBRAP1, TRIM2

Column: PATH-268-54-s001.xlsx-Table_S9-Unnamed_1
Genes (51): ADCY6, ARRDC3, ATF1, BARD1, BCL2, BDNF, CADM1, CCND2, CDKN1B, CHEK2, CHL1, CLOCK, CREB1, CREB5, CYLD, FBXW7, FGF9, FLOT1, FOXF2, FOXO1, FOXO3, GSK3B, LRRC4, MITF, MTSS1, NDRG1, NRN1, NTM, PCDH8, PDCD4, PDK4, PFN1, PLD1, PTEN, RAD17, RARG, RECK, SATB2, SMAD4, SMARCD3, SNAI2, TCEAL7, THBS1, TIAM1, TP53BP1, TP53INP1, TRIM8, TSC22D3, ULBP2, UQCRFS1, ZFAND4

Column: PATH-268-54-s001.xlsx-Table_S11-Unnamed_1
Genes (16): AKT1, CD8A, ETS2, FAS, FOS, GATA6, HOXA9, HOXB7, HOXB8, HOXC8, IGF2BP1, MEIS1, MTOR, PIK3CG, RDX, TGFBR2
